Source: Rummagene, which extracts columns of genes from supplementary tables. Genes are given as human symbols even where the study used another organism, and not in the table's order.

Genes (6): APC BRAF ERBB2 KRAS NRAS TP53
Column: ijms-26-05111.nxml-Table_1-Mutation_In

Genes (5): APC BRAF KRAS NRAS TP53
Column: ijms-26-05111.nxml-Table_4-A

Genes (5): BRAF ERBB2 KRAS NRAS TP53
Column: ijms-26-05111.nxml-Table_4-B

Paper: PMC12154438
